Gene lists read by software from the paper's tables and supplementary files (Rummagene). Names were converted to human gene symbols, whatever the organism studied; row order is not kept.

Genes (8): GAA GCA GCG GGCT GLS GLYAT GUCY2C QPCT
Column: ijms-15-01746.pdf-0-Trinucleotide_1

Paper: PMC3958819
